Source: Rummagene, which extracts columns of genes from supplementary tables. Genes are given as human symbols even where the study used another organism, and not in the table's order.

Genes (7): RPS18 SDHA PPIA RPL13A IPO8 UBE2D2 HPRT1
Column: ijms-26-06790.nxml-Table_1-Abbreviation; ijms-26-06790.nxml-Table_2-Gene

Paper: PMC12294867
